Gene lists read by software from the paper's tables and supplementary files (Rummagene). Names were converted to human gene symbols, whatever the organism studied; row order is not kept.

Genes (276): AADAT, ABCA3, ABCB7, ABHD12B, ACTR3B, ADAD1, ADD3, ADGRG4, AGPAT3, AJM1, ALPP, AMPD1, ANKAR, ANKK1, AP3S1, APC2, APOA2, ARL4A, ASIC3, ATCAY, ATG12, ATP1A4, ATP6V1F, AVPR1B, BANP, BARHL2, BEX5, BNC1, C1orf35, CAMK2N2, CCDC68, CCN4, CDAN1, CDC14C, CDH22, CERT1, CIMAP2, CIRSR, CNTN4, COLGALT1, CPQ, CREB3L1, CRLF1, CRYBB3, CTAGE9, CTF1, CTSV, CXorf49, CXorf49B, CYP4X1, DAW1, DDX10, DHX40, DNAH10, DNAJC15, DOCK8, DPYS, DUSP11, EHD4, ELOVL2, EML2, ENKD1, EPHA1, F8, F8A1, F8A2, F8A3, FAM219B, FHIP2A, FOXL2NB, FSD1L, FSIP2, FZD9, G2E3, GAPVD1, GDA, GDF10, GFM1, GGT6, GK2, GLDN, GLOD5, GMCL1, GPLD1, GPR25, GSAP, GSG1, GTF2H2C, GTF2H2C_2, HDAC11, HDHD3, HEMK2, HEXD, HEXIM2, HIF3A, HLF, HM13, HNMT, HRH1, HSF5, HTR1D, HTR3D, IAH1, IDNK, IER3IP1, IFNG, IFT172, IGSF1, IL31RA, IL6R, ING4, INO80C, KLHL24, KLK15, KLRK1, KPNA1, KPNA3, KRT3, KRTAP1-3, L1CAM, L3MBTL2, LAMA2, LAMP1, LGALS8, LIMD2, LRCH3, LRRC20, LRRC24, LSM5, LTV1, MACROD1, MAP3K19, MAPK1, MAPK6, MAS1, MED31, MFAP1, MGARP, MGMT, MGST1, MKS1, MMP15, MOGS, MORC1, MPDZ, MPPED1, MTFR1, MTG1, MTHFSD, MTM1, MYLK3, NCCRP1, NCF2, NEK9, NMNAT2, NPEPL1, NPFFR1, NPTX2, NRM, NUDT12, NUP43, OBI1, OPTN, OR8S1, OXA1L, PANX2, PCGF3, PCK2, PCMT1, PCOLCE2, PDLIM5, PGAM4, PGP, PLAA, PLCB4, PLEKHA1, PLEKHH2, PLK1, POFUT2, POM121, POM121L12, PPP1R14C, PRKX, PRRT3, PRTFDC1, PSEN1, RAD52, RARRES2, RGPD3, RMDN3, RMI2, RPS23, RSPH10B, RSPH10B2, SCNN1G, SDAD1, SDSL, SEC61A2, SEMA4F, SGSM3, SH3BP2, SHTN1, SIRT4, SLC24A3, SLC25A52, SLC26A8, SLC30A6, SLC43A3, SLC52A3, SLFN11, SMURF2, SNX15, SORBS2, SPAG6, SPATA21, SPDYA, SPEG, SPEN, SRGN, SRRM2, ST6GALNAC1, STEAP1, STX16, SULT1B1, SUSD4, SYT16, TAFA4, TAX1BP1, TET2, TEX26, THAP3, TKT, TLE1, TMEM160, TMEM167B, TMEM268, TMEM37, TMEM91, TMEM95, TMIE, TNFRSF10C, TNFSF11, TP53I3, TPM2, TRAF3, TRIM14, TRIM73, TRIM74, TRPT1, TSPYL5, TTLL13, UBE2J1, UBE2T, UGT1A4, VAMP5, VDAC3, VIPR2, VPS35L, WBP2NL, YIF1B, ZAR1, ZFP42, ZNF138, ZNF177, ZNF280D, ZNF334, ZNF33A, ZNF474, ZNF578, ZNF585B, ZNF600, ZNF621, ZNF771, ZP1, ZPBP, ZSWIM4
Column: oncotarget-05-6338-s003.xlsx-siEED-Hypermethylated_promoters
Caption: window was measured. Genes with differentially methylated promoters in each sample are listed in **Supplementary Table 2**

Genes (1529): AADAT, AAGAB, AANAT, AASS, ABCA10, ABCA12, ABCC9, ABHD10, ABHD3, ABRAXAS1, ACAD11, ACAT2, ACER3, ACO1, ACOT9, ACP3, ACSBG2, ACSL3, ACSL5, ACSS2, ACTR10, ADAD1, ADAM2, ADAM22, ADAM23, ADAM29, ADAMTS19, ADGB, ADGRA3, ADGRB3, ADGRE1, ADGRF4, ADGRG4, ADGRL2, ADIPOQ, ADPGK, AFTPH, AGBL2, AGL, AGMO, AGO3, AGR3, AHI1, AHNAK2, AJM1, AK3, AKAP10, ALDH5A1, ALDH6A1, ALDH7A1, ALG13, ALG6, ALG9, ALS2, AMBN, AMDHD1, AMER1, AMER3, AMMECR1, AMN1, AMPD1, ANAPC13, ANG, ANGEL2, ANGPT4, ANKAR, ANKIB1, ANKK1, ANKRD13A, ANKRD17, ANKRD22, ANKRD29, ANKRD42, ANKRD50, ANKRD55, ANKUB1, ANTXR2, ANXA10, ANXA2, AP1AR, AP1G1, AP1S3, AP3M1, AP4E1, APAF1, APBB1IP, APC2, APLP2, APOA2, APOBEC1, APOH, APOLD1, AQP11, AQP8, AQR, AR, ARAP2, ARF4, ARG2, ARHGAP11A, ARHGAP12, ARHGAP20, ARHGAP28, ARHGAP29, ARHGAP6, ARHGEF6, ARHGEF9, ARID5B, ARL17B, ARL4A, ARL5B, ARL6, AS3MT, ASB11, ASH2L, ASPA, ATAD1, ATAD2, ATAD5, ATF2, ATG12, ATG14, ATL1, ATP13A5, ATP2B1, ATP5PO, ATP6V1F, ATP6V1G1, ATPAF1, ATR, ATRAID, AUH, AVL9, B4GALT4, BAG1, BANK1, BATF2, BBOX1, BBS4, BCAS2, BCKDHB, BCL2A1, BCO2, BEX5, BIRC2, BIVM-ERCC5, BLK, BLOC1S2, BLTP3B, BLVRB, BMP3, BMP5, BMPR1B, BNC1, BORCS7, BPIFC, BRCC3, BRIP1, BRK1, BRWD3, BTBD10, BTC, BTN3A2, BTNL3, BUB1B, BZW2, C11orf91, C16orf86, C17orf100, C18orf54, C19orf18, C19orf25, C1GALT1, C1QL3, C1orf35, C1orf87, C3orf38, C4BPA, C4orf17, C4orf33, C4orf51, C5AR1, C6, CA5B, CA8, CA9, CABYR, CADM1, CALB2, CALD1, CALR3, CAMK2N2, CAMK4, CAPRIN1, CAPS2, CAPZA2, CARMIL1, CASD1, CASK, CASP1, CASP8AP2, CBLB, CC2D2A, CCDC117, CCDC125, CCDC136, CCDC141, CCDC159, CCDC163, CCDC174, CCDC25, CCDC39, CCDC60, CCDC68, CCDC7, CCDC85A, CCDC88A, CCDC93, CCL15, CCL28, CCNB1, CCNB2, CCNB3, CCP110, CCR1, CD180, CD302, CD3E, CD58, CD96, CDC14C, CDC5L, CDCA2, CDH9, CDK14, CDK6, CDKL1, CDKL3, CDKL4, CDKL5, CDNF, CENPC, CENPK, CEP126, CEP170, CEP290, CEP57, CEP70, CEP76, CEP95, CEP97, CERS3, CERS5, CERT1, CFAP251, CFAP43, CFAP47, CFAP52, CFAP53, CFAP91, CFAP97, CFTR, CGREF1, CHCHD2, CHD9, CHIC2, CHMP1B, CHMP4C, CHRNA6, CHRNB1, CHST5, CHST7, CHUK, CIAO2A, CKAP2L, CLBA1, CLCA2, CLCN3, CLEC17A, CLEC2D, CLIC5, CLIC6, CLIP4, CLPX, CLRN1, CLSTN2, CLU, CMC1, CMPK2, CMSS1, CMYA5, CNBD2, CNN3, CNTNAP3B, CNTNAP4, COG5, COG6, COL12A1, COL21A1, COL28A1, COL4A3, COL4A4, COL5A2, COPRS, COPS3, COX15, COXFA4L3, CPB1, CPM, CPNE9, CPO, CPOX, CPSF2, CPT2, CREB1, CREB3L1, CRELD1, CRLF1, CRY1, CRYBB3, CRYBG2, CTAGE9, CTNNAL1, CTNND1, CTPS2, CTSC, CTSV, CTTNBP2, CTU1, CTXN3, CUL4B, CXorf49, CXorf49B, CXorf58, CYB5A, CYP20A1, CYP39A1, CYP4F11, CYP4X1, CYP7B1, CYYR1, CZIB, DAB2, DAW1, DCAF10, DCAF13, DCBLD2, DCDC2, DCLK2, DCLRE1A, DCUN1D5, DDAH1, DDX21, DDX24, DDX60, DDX60L, DEFB119, DEMA1, DENND4C, DENND6B, DENR, DEPDC4, DEPTOR, DGKH, DGKK, DHRS9, DIAPH3, DIPK1A, DIS3, DIS3L, DLD, DLG3, DLGAP5, DMD, DMGDH, DNAAF10, DNAAF4, DNAAF9, DNAH5, DNAI1, DNAI4, DNAJC1, DNAJC25, DNAJC25-GNG10, DNAJC28, DNPH1, DOCK7, DOCK8, DOK6, DPH5, DPYS, DRD3, DRICH1, DSC2, DSG3, DSTYK, DTWD2, DUSP11, DYDC1, DYNC1I1, DYNC1I2, DYNC1LI1, DYNLT1, DYRK3, DYTN, ECT2, EDEM3, EED, EEF1AKMT2, EFCAB10, EFCAB7, EFR3A, EIF3H, EIF4B, EIF5, ELAVL2, ELOVL2, EML4, EMSY, ENKD1, ENO4, ENOX1, ENPP3, ENSA, ENTPD7, EOGT, EPC1, EPC2, EPCIP, EPHA7, EPS8, ERCC5, ERO1A, ERP29, ERP44, ESX1, ETFA, ETFDH, ETNK1, ETNPPL, ETS1, EVA1A, EXD1, EXOC3L2, EXOC5, EXOC6, EXOSC2, EXPH5, F8A1, F8A2, F8A3, FAABTP, FAM114A2, FAM13B, FAM217A, FAM219B, FAM227B, FAM229B, FAM47E, FAM76B, FAM90A14, FAM90A7, FANCM, FAP, FARSB, FAS, FAT4, FBXL12, FBXO32, FBXO33, FBXO47, FBXO7, FBXO8, FCRL2, FER1L6, FFAR4, FGF10, FGF13, FGF2, FHDC1, FILIP1L, FIRRM, FKBP1B, FOXL2, FOXL2NB, FOXP2, FRMPD4, FRRS1L, FSIP2, FUNDC1, FXN, GALNT15, GARIN2, GART, GATA4, GATC, GBE1, GCH1, GCLC, GCM1, GDA, GDAP1, GDF10, GDI2, GDPD1, GDPGP1, GFM1, GFM2, GFRA3, GFRAL, GGT6, GID4, GK2, GK5, GLCCI1, GLCE, GLIPR1, GLO1, GLOD5, GLP1R, GMCL1, GNAI1, GNAQ, GNG10, GNPAT, GNPNAT1, GOLGA4, GOLGA5, GOLGA7, GOLGB1, GOLIM4, GON7, GPALPP1, GPC5, GPM6A, GPN1, GPNMB, GPR150, GPR155, GPR156, GPR158, GPR25, GPR37, GPR78, GPRC5B, GRAMD2B, GRB14, GRM3, GRM7, GSDMB, GSS, GSTCD, GSTO2, GTF2H2C, GTF2H2C_2, GTF3C6, GTSF1, GUCY1A1, GUCY2C, GUCY2F, GULP1, GYG1, GZMK, HAUS1, HAUS6, HBP1, HEATR9, HELB, HELT, HEMGN, HEMK2, HERC6, HEXIM2, HFE, HGF, HGSNAT, HIBCH, HIF1AN, HIGD1C, HNMT, HOXC5, HS3ST3B1, HS3ST4, HSD17B11, HSD17B13, HSD17B2, HSD17B7, HSDL2, HSF2, HSP90AA1, HTR1F, HTR3B, HTR4, IAPP, IARS2, ICE2, IDH1, IDNK, IDO1, IER3IP1, IFNG, IFT74, IFT80, IFT81, IGSF1, IKZF2, IKZF3, IL17F, IL18R1, IL1RAPL1, IL20RA, ILDR2, IMPG2, INO80D, INPP4B, INPP5F, INSYN2B, INTS10, INTS13, IPO5, IRAK4, ISG20L2, ITGA1, ITGA10, ITGA8, ITGBL1, ITPRID1, ITPRIPL2, JAGN1, JAK2, KAT7, KCNA7, KCNC3, KCNH7, KCNIP4, KCTD11, KCTD3, KCTD9, KDM1A, KIAA0825, KIAA1210, KICS2, KIF11, KIF15, KIF20B, KLHL1, KLHL12, KLHL2, KLHL7, KLK15, KLRK1, KRAS, KRCC1, KRT3, KRTAP1-1, KRTAP1-3, KSR2, L2HGDH, LACTB2, LARS2, LEO1, LGR4, LGR5, LHX8, LIFR, LIN52, LLPH, LMBRD1, LMNTD1, LMO7, LMX1A, LNPK, LNX2, LOXL3, LPAR1, LPGAT1, LPL, LRRC1, LRRC28, LRRC37A, LRRCC1, LRRD1, LRRIQ3, LRRK2, LRRN1, LRRN4, LSM14A, LSM3, LSM5, LTA4H, LTV1, LURAP1L, LY6G5C, LY75, LY75-CD302, LYAR, LYG1, LYPD6, LYPD6B, LYZ, MACC1, MAGIX, MAJIN, MALT1, MAMDC2, MAN2A1, MAN2B1, MANEA, MAOA, MAOB, MAP3K19, MAP3K2, MAS1, MBNL1, MBNL3, MBOAT1, MBTD1, MCF2, MCFD2, MCM3, MCM6, MCTP2, MCUB, MDM2, MED21, MED31, MED6, MEIOC, MET, METTL6, MFAP1, MFN1, MGA, MGST1, MIA2, MIA3, MICU2, MIER1, MIPOL1, MIS12, MIS18BP1, MLF1, MLF2, MLLT3, MMAA, MMGT1, MMP12, MMP16, MMS22L, MMUT, MNS1, MORC3, MORN4, MPC1, MPDZ, MPHOSPH6, MPO, MPZL3, MRC1, MRPL1, MRPL50, MRRF, MS4A8, MSMB, MSR1, MSX1, MTFR1, MTIF2, MTMR8, MTRR, MTX3, MUC22, MYL12A, MYO3A, MYO6, NAA30, NAA50, NAAA, NADK2, NAF1, NALF1, NARS2, NCALD, NCF2, NCKAP1L, NCOA4, NDST4, NDUFA12, NDUFAF5, NDUFB1, NDUFB9, NEDD8, NEDD8-MDP1, NEK10, NEK11, NEK3, NEK9, NEO1, NETO1, NEU3, NF1, NFX1, NGB, NGLY1, NHEJ1, NIN, NIPA1, NIPSNAP1, NIPSNAP2, NKIRAS1, NKTR, NLGN1, NLRP9, NME1, NMI, NMT2, NMU, NOL4, NOX4, NPFFR1, NPHP3, NRAP, NRG4, NRIP1, NRK, NSD3, NSUN7, NTAQ1, NTMT2, NUDT10, NUDT12, NUDT21, NUFIP1, NUP205, NUP35, NUP37, NUP42, NUP62CL, NUS1, NXPE2, NYAP2, OBI1, OGFOD1, OGN, OLFM4, OLR1, OPRK1, OR11H2, OR4D11, OR5M10, OR8S1, OR8U8, ORAI1, ORC2, ORC4, OSBPL11, OSBPL6, OSR2, OSTN, OTULINL, OXGR1, P2RY14, PALMD, PANK1, PANK2, PANK3, PAPSS1, PARG, PARP8, PASD1, PATL1, PAXIP1, PCDH7, PCGF6, PCYOX1, PDCD10, PDCD2L, PDCD6IP, PDE12, PDE5A, PDE7B, PDK1, PDLIM1, PDLIM5, PDS5B, PDSS1, PDZD8, PEBP1, PEX3, PEX5L, PEX7, PFDN1, PFDN4, PFN4, PGAM4, PGC, PGGT1B, PGM5, PGP, PHACTR2, PHAX, PHEX, PHF11, PHF3, PHGR1, PHKA1, PHLDB2, PHYHIPL, PID1, PIF1, PIGA, PIGN, PIK3C2G, PIK3C3, PIR, PJA2, PKD2, PKD2L2, PLAA, PLCL2, PLEKHA1, PLIN5, PLK1, PLOD2, PLPPR5, PNPT1, POGLUT1, POLB, POLR1B, POLR1E, POLR2J2, POLR2K, POM121L12, POMGNT2, POMT2, POPDC2, POPDC3, POSTN, PPARGC1A, PPCS, PPID, PPIG, PPIL6, PPIP5K1, PPM1E, PPM1L, PPP1CB, PPP1R11, PPP1R14C, PPP1R36, PPP1R3B, PPP1R42, PPP2CA, PPP2R3A, PPP2R5A, PPP3CC, PPP3R1, PPP4R3B, PPP4R4, PPT2, PRDX4, PREX2, PRG3, PRKAA1, PRKAB2, PRKG2, PRKX, PRP4K, PRRT3, PRSS54, PRSS55, PRTFDC1, PSG9, PSMA3, PSMB1, PSMB2, PSMC1, PSMC3IP, PSMD14, PSME3IP1, PSPH, PTBP3, PTCHD1, PTEN, PTER, PTPDC1, PTPRC, PTPRO, PUDP, PUS7L, PWWP2A, PYGO1, PYROXD1, QDPR, QKI, QRFPR, QTRT2, RAB11A, RAB21, RAB2A, RAD23B, RAD50, RAD9B, RAET1L, RAI2, RALGPS2, RALYL, RANBP3L, RANBP9, RAP1B, RARRES2, RASA4, RASEF, RBBP6, RBBP7, RBL2, RBM23, RBM28, RBM39, RBM41, RBMS1, RBPJ, RC3H1, RCL1, RCOR3, RDX, REL, RELN, REPS2, RERG, RERGL, RFC1, RFC3, RFTN2, RFX4, RFX6, RGPD3, RGPD4, RGPD5, RGPD8, RGSL1, RHAG, RHBDL2, RHEX, RHOBTB1, RHOU, RIC1, RIIAD1, RIMKLA, RIMS1, RIT2, RMDN1, RNASE4, RNF10, RNF11, RNF138, RNF150, RNF170, RNF214, RNF38, RNF39, RNF43, RNLS, ROCK1, RPF1, RPGRIP1L, RPL15, RPL7L1, RPS29, RPS7, RPSA2, RRAGB, RRAS2, RRH, RRP15, RSAD1, RSPRY1, RSRC1, RTCB, RTN2, RTN4IP1, RUNX1T1, RUVBL2, RXFP1, RXFP2, S100Z, SAAL1, SACM1L, SAMD5, SANBR, SAV1, SBNO1, SCARB2, SCD, SCEL, SCGB1A1, SCGB1D2, SCGN, SCML2, SCN2A, SCN9A, SCRN3, SDAD1, SDCBP, SDHAF3, SEC14L3, SEC22A, SEC22C, SEC24B, SELENOI, SELENOT, SEMA3C, SEMA3D, SENP1, SEPSECS, SERINC1, SERP2, SERPINB8, SESN1, SESN3, SF3B1, SFMBT1, SFXN3, SGK3, SGMS1, SGSM3, SGTB, SH2D4A, SH3BGR, SH3BGRL, SH3BGRL2, SH3BP5L, SH3GL2, SH3GL3, SH3KBP1, SHD, SHH, SIDT1, SIGLEC6, SIRT4, SKAP2, SKP2, SLAMF1, SLC10A6, SLC10A7, SLC11A2, SLC12A1, SLC12A5, SLC15A5, SLC17A2, SLC17A8, SLC19A2, SLC24A1, SLC25A28, SLC25A31, SLC25A36, SLC25A46, SLC25A51, SLC25A52, SLC26A3, SLC26A7, SLC2A11, SLC2A12, SLC30A6, SLC30A8, SLC33A1, SLC35A5, SLC35F2, SLC36A2, SLC36A3, SLC38A6, SLC39A1, SLC39A10, SLC40A1, SLC45A2, SLC47A2, SLC5A7, SLC6A15, SLC6A16, SLC71A1, SLC71A2, SLC8A3, SLC9B1, SLC9B2, SLCO1A2, SLCO1C1, SLCO5A1, SLFN11, SLFN5, SLIT2, SLK, SMAD9, SMARCA1, SMARCA2, SMC4, SMCHD1, SMIM19, SMPX, SNAP23, SNCA, SNRNP40, SNURF, SNW1, SNX3, SNX5, SNX7, SOS2, SP4, SPART, SPC25, SPDYA, SPINK8, SPMIP2, SPMIP4, SPN, SPOCK1, SPOCK3, SPR, SPRED1, SPRYD7, SRFBP1, SRP72, SRR, SRRM3, SRSF7, SRSF9, SSB, SSTR2, ST3GAL6, STARD7, STAT4, STEAP1, STK17A, STK4, STMN4, STS, STX7, STXBP6, STYX, SUGT1, SULT1E1, SUN3, SUPT20H, SUSD1, SV2C, SYCE3, SYN2, SYNJ2BP, SYT16, SYT9, SYTL2, TAB3, TAF2, TAFA1, TAFA2, TARP, TASOR, TATDN1, TBC1D12, TBC1D19, TBC1D31, TBC1D7, TBC1D8B, TBCA, TBPL2, TBR1, TBX3, TCP11L2, TDG, TDP1, TEX15, TEX26, TFCP2, TFG, TGIF1, THSD1, THSD7A, TIAL1, TIGD7, TIMM9, TM2D1, TM4SF20, TMC1, TMC5, TMED10, TMEFF1, TMEM167A, TMEM167B, TMEM170B, TMEM196, TMEM232, TMEM255A, TMEM260, TMEM33, TMEM40, TMEM59, TMEM67, TMEM69, TMEM87B, TMEM91, TMEM95, TMIGD1, TMPRSS11E, TMPRSS11F, TMX1, TMX3, TNFAIP6, TNFRSF10C, TNFSF11, TNIK, TNPO1, TOGARAM1, TOM1L1, TOMM20, TOMM20L, TOP6BL, TP53I3, TPD52, TPGS2, TPMT, TPP2, TPR, TPRG1, TRA2A, TRAF6, TRAM1, TRAPPC11, TRAPPC13, TRAPPC2, TRIM23, TRIM24, TRIM27, TRIM34, TRIM40, TRIM52, TRIM54, TRIM59, TRIM6, TRIM6-TRIM34, TRIM73, TRIM74, TRIQK, TRMT10B, TRMT2B, TRMT5, TRMT9B, TRNT1, TRPC5, TRPC6, TSACC, TSBP1, TSGA10, TSKS, TSN, TSPAN33, TSPYL5, TSR1, TTC23, TTLL5, TTLL7, TUBGCP5, TULP3, TUT7, TXNDC8, TXNL4B, TYW5, U2SURP, UAP1, UBAP2L, UBE2B, UBE2D2, UBE2J1, UBE2L6, UBE2N, UBE2T, UBOX5, UBQLN1, UCHL5, UFM1, UFSP2, UGT1A10, UGT1A4, UGT1A5, UGT1A6, UGT1A7, UGT1A8, UGT1A9, UGT3A1, UMPS, UNC5CL, UPF2, URAD, USO1, USP37, USP47, USP50, USP54, USP9X, UTP25, VDAC3, VEGFC, VEPH1, VNN2, VPS13C, VPS35, VRK1, VSIG10L, VSTM4, VTI1A, VWC2L, WASL, WDR11, WDR19, WDR26, WDR31, WDR36, WDR41, WDR75, WDR89, WFDC10B, WFDC8, WSB2, WWTR1, XG, XK, XPA, XRCC2, XRCC6, XRN1, XTBD1, YAP1, YEATS4, YES1, YIF1B, YIPF4, YME1L1, YWHAB, YY1AP1, ZAR1, ZBTB25, ZC2HC1A, ZC2HC1B, ZC3H13, ZC3HC1, ZC4H2, ZCCHC17, ZCCHC4, ZCCHC9, ZDHHC21, ZDHHC6, ZFAND1, ZFAND6, ZFP14, ZFP37, ZFP42, ZFP69, ZFP69B, ZFYVE16, ZHX1, ZMAT2, ZMYM2, ZMYND12, ZNF138, ZNF165, ZNF17, ZNF180, ZNF208, ZNF214, ZNF234, ZNF26, ZNF260, ZNF264, ZNF268, ZNF280D, ZNF318, ZNF334, ZNF33A, ZNF365, ZNF382, ZNF385B, ZNF385C, ZNF385D, ZNF396, ZNF418, ZNF420, ZNF426, ZNF43, ZNF430, ZNF440, ZNF474, ZNF493, ZNF510, ZNF512, ZNF526, ZNF547, ZNF550, ZNF575, ZNF578, ZNF582, ZNF584, ZNF606, ZNF620, ZNF621, ZNF625, ZNF627, ZNF649, ZNF664, ZNF681, ZNF707, ZNF708, ZNF709, ZNF729, ZNF761, ZNF766, ZNF770, ZNF776, ZNF804A, ZNF814, ZNF829, ZNF83, ZNF844, ZNF880, ZNF883, ZNF92, ZNF93, ZPBP, ZRSR2, ZSWIM7, ZUP1
Column: oncotarget-05-6338-s003.xlsx-siEED-Hypermethylated_genes
Caption: window was measured. Genes with differentially methylated promoters in each sample are listed in **Supplementary Table 2**

Genes (170): ABCA4, ADCK2, ADGRL4, ANKRD6, ARL4C, ARMCX5, ARMCX5-GPRASP2, ATP5MC2, BACE1, BMERB1, C16orf89, CASP2, CCL24, CD300LF, CD33, CDCP2, CDKL1, CETN1, CFAP141, CFP, CLDN10, CLIC6, CNDP1, COLQ, CORO7, CORO7-PAM16, CPNE9, CRYBB1, CTSE, DBN1, DENND2D, DNASE2, DQX1, ELMO1, EXOSC1, FAM151A, FAM171A2, FAM209A, FARSA, FAXDC2, FHL1, FNBP1L, FTSJ1, FXYD5, GABRA5, GALNT3, GAS7, GLP2R, GLS2, GLT6D1, GNPDA1, GPR119, GPR83, GTSF1L, GUCA1B, H1-6, HCAR2, HCAR3, HDX, HRH1, HRH2, HSPA6, HTR2A, HTRA2, ICAM5, IGFLR1, IGSF22, IGSF5, IL22, INCENP, ITIH1, ITIH5, KCNMA1, KCNMB3, KIF2B, KLHL13, KRT8, KRTAP5-9, LY86, MADD, MAPK8IP1, MATCAP2, MGST2, MOSPD1, MRPL43, MRPS14, MTPAP, MYCL, MYO1E, MYOF, MYOM2, NAAA, NDUFC2, NDUFC2-KCTD14, NENF, NET1, NIF3L1, NIPSNAP3B, NLRP3, NUDT10, OLFM1, OR2A1, OR2A42, P2RX3, PALD1, PDHA2, PGA3, PGC, PHACTR3, PHYKPL, PLA2G5, PLD5, POU4F2, PRKD2, PRSS3, PTPRR, PYGO1, QPRT, RAB3D, RAP1A, RASL11B, RFFL, RHOG, ROPN1L, RPL3, RTP1, SAE1, SCAMP3, SCN8A, SERPINA1, SERPINA3, SH3PXD2B, SIK1, SLA2, SLC13A3, SLC25A12, SLC25A25, SLC26A4, SLC30A4, SLC35A4, SLC35B3, SLC35D2, SLC6A2, SMAD7, SPECC1, SSH1, SSX7, SYNE3, TAP1, TBX19, TCTN1, TENT4B, TIRAP, TMEM132E, TMEM205, TMPRSS3, TPCN2, TRIM55, TRIM64C, TRPV4, TSPAN15, USP17L2, XAF1, XRCC1, ZFAND4, ZFP69, ZNF441, ZNF799, ZSCAN23, ZSCAN31
Column: oncotarget-05-6338-s003.xlsx-siRNF2-Hypomethylated_promoters
Caption: window was measured. Genes with differentially methylated promoters in each sample are listed in **Supplementary Table 2**

Genes (93): ABCG1, AGPAT3, AIF1L, AMPD1, APOBEC3B, ARPC1A, ASB14, ASB9, ATP2C2, ATXN7L3B, BNC1, BRK1, C1orf35, CASS4, CENPT, CFAP157, CMTR1, CPAP, CTAGE9, CTSV, DZANK1, ELOVL2, EPS15L1, FOXA1, FOXD1, GALM, GAPVD1, GCK, GDA, GIMAP6, GLOD5, GSG1, GSTM1, GSTP1, GTF2H2C, GTF2H2C_2, HEMK2, INO80C, IQCF6, KATNIP, KIF18B, KRT6C, L3MBTL2, MAGEB2, MAK16, MAP3K19, MEIS3, MICALL1, MKS1, MTCL2, NFATC2, OR5M10, ORAI2, PCK2, PDCD2, PEBP4, PKD1, PLA2G2F, POLR3F, PPM1E, PPP6C, PROX2, PSG9, RABEPK, RAD52, RHBDD2, RPS23, RSPH14, SCARB1, SCMH1, SELENOM, SEMA4F, SHROOM1, SHTN1, SIKE1, SLC27A4, SLFN11, SORBS2, SP140L, SRGN, SRP14, SSC4D, STX11, SULT2A1, TAX1BP1, TFDP2, TIE1, TMUB2, UBE2L3, UGT1A5, UQCRH, VPREB3, ZRSR2
Column: oncotarget-05-6338-s003.xlsx-siRNF2-Hypermethylated_promoters
Caption: window was measured. Genes with differentially methylated promoters in each sample are listed in **Supplementary Table 2**

Paper: PMC4171634 (part 4 of 7)
